Paper: PMC11656613
Gene lists read by software from the paper's tables and supplementary files (Rummagene). Names were converted to human gene symbols, whatever the organism studied; row order is not kept.

Column: 40001_2024_2201_MOESM1_ESM.xlsx-Sheet1-degmRna
Genes (449): BPY2 GREM2 FCHSD2 ZNF408 FBXO25 GPNMB TTBK1 MEIOB LRRC4B CR1L CWH43 HOXB1 MICU3 ZNF705A GUCA1C RERG ABCB9 RAB39A RNGTT PRTN3 DPPA4 CCL3 CCDC148 CCL23 BLNK ADGRL3 TIPE2 ST3GAL4 PPP1R10 H2BC11 TUBB TMCO4 FADS1 ADK LRRIQ1 HOXC12 LIPJ FOSB MAPK14 ERAS SKA1 FBN1 TRIM51 H3C12 OR8B12 C1QTNF7 ORC1 LTBR CD69 RNF220 SLC25A22 ZNF3 NXPE3 UBE2S ZNF611 QPCTL HMGB3 GEMIN8 TEKT4 CLCN1 SSU72 TSPYL2 DYNC1H1 ATP1A4 COL18A1 AREG CDK6 H1-6 MVP IL4 HTN1 KIF9 PMF1-BGLAP BDH1 TSC1 AURKA ISL2 SAPCD1 SLC29A1 NIPAL4 F13B MYO18B MYCT1 PCDH9 ZNF717 HMMR HRG TWIST1 CEP55 PRRT1 PLGLB1 LRRC2 GORAB WDR74 MS4A2 OR13J1 VLDLR ANGPTL5 CELSR1 SERPINA9 SULT1C3 ROBO4 STRAP FABP1 COMP FBXL13 TTPA IGFBP2 BHLHE23 E2F6 KRTAP10-8 ZNF622 ZNF16 BTNL3 MLF2 RASEF FAR1 CSRP1 FN1 RNF2 CIMAP1B IFIH1 MMP11 SNAPC1 GRAMD1A NELL2 HOXA11 PTBP3 LMX1A PC NUP62CL FOLR3 CHD5 IFRD2 SLC19A3 PRR11 DYNC1I1 SOX7 ZBTB20 PPFIA2 CCDC6 ANKRD31 ASPHD1 KIF25 GLIS1 ZFYVE9 TOMM7 CCL3L1 SYNE3 ARHGEF6 S100G TAF1L METAP1D TRIM6 ANLN KCNRG HMGB4 FRRS1 MSRB1 CEP15 ZNF214 RMDN3 GATA1 LECT2 PKD1L1 ZNF839 DGAT1 TXNDC8 MOB2 GFI1B TMPRSS9 PTH2R SPOPL MAPK6 OR2M3 COASY NECAB1 GALNTL5 DCPS WDR47 MYCBPAP SLC37A3 ABCB11 OR4P4 ERN1 CRAT SYAP1 PSG7 DPYSL5 DUOXA1 SAYSD1 LMO2 RPL22L1 ADGRG6 RAP1GAP PIGL CAV1 STK38 FOXO6 PTPN9 DPP9 HSPA1B GFRA3 TCF19 TP53TG3D ANKEF1 CLTA ACBD3 ZNF548 MKI67 NPAS2 SCNN1B KCNH2 BEAN1 HPD TMEM26 TYMS SAMD15 P4HA2 ADTRP TLE6 IL6 ELF2 JMJD4 NUGGC GCNT1 MKRN3 FOLR1 IBA57 OR4C15 BIRC5 NKX3-1 AIM2 DNAH8 SMURF1 GBGT1 USP18 OR51G2 RAP1GAP2 TRNAU1AP CYS1 IGFL1 ZNF620 ZXDB WDR17 KLK13 MYPN SMIM1 CHMP1A NR2E1 OR10R2 MED15 TFG RGS1 ZNF287 BEX1 DISC1 KIF13A NKX6-2 RPL36 SNIP1 SLC17A2 TNFRSF19 BPHL SMTNL1 PELO ZNF528 N4BP2L1 CDCA5 KIAA1958 ZRANB3 HJURP MICA RNF180 FAM181B OR10H1 PTPN11 FUZ AMHR2 CIDEB OR6K3 ATCAY KRT18 HECTD2 DARS2 TRPC5 RBPMS2 OR7D4 WDR35 FAM186A OR1Q1 MEPE ULK4 KCTD14 SYCP2L FLT1 DSP ZSCAN9 KLHL8 CEACAM7 SHROOM2 CCAR2 CHL1 GALNT8 BRCA1 DZIP3 ECHDC1 PRELID2 RP1 PRSS50 SCG3 HK3 C4orf36 ORMDL3 OR51E1 ERVMER34-1 TCP11 PNPT1 RPGRIP1L TIMM10B SCFD2 MBD3L1 TRPC6 DLX5 CA2 PRRT3 TACR2 KCNA4 CEMP1 LRRC31 OR11H4 ZCCHC18 TEX19 EMP1 GIN1 IFI35 AGBL2 FAM217A DEFB125 POTEC LPAR2 DHRS7B CLEC4F GATA2 BRSK1 SLCO1C1 MMP1 ROBO2 LAMB1 CYP4B1 KIF11 TMEM45A LRFN5 COX16 RASSF8 DOT1L UTS2B KALRN RAB42 R3HDML TSHZ2 PRMT7 RCOR2 TPX2 FCN2 CYP46A1 GPD2 BSN IGSF6 CACNG6 DMRTB1 CPA3 BAK1 UBE2R2 GREM1 STMN4 RYR2 MUC7 LRP2 HPGDS CCDC7 NR4A3 CTLA4 ABCC12 RDH10 CYLD RIGI H3C8 CNPY1 CNTLN DNAH7 METRNL RCAN3 SH3BP4 ENPP3 PTPRU COCH TTLL9 ITGAD DNAJC19 PAPSS1 C3 FOSL1 FNDC1 NUP214 ARMC10 EGR3 EMD KLK10 CCDC122 UBQLN4 MRAP URI1 RNF213 GPR61 P2RY10 TTC39A NKAIN3 ZNF276 HTRA2 ADH4 TMEM143 GANAB ZNF679 OLFM4 TTC12 ADORA3 MYL11 PCBP4 LRIG1 IFI44 P4HB PRSS33 SLC25A52 RDH8 ZSWIM5 PLXNB1 LRRC14B C4BPA ZBTB41 PRAMEF2 CTU2 IGFALS ZNF583 TM4SF5 VWA3A VWA8 ABCC1 CERS6

Column: 40001_2024_2201_MOESM2_ESM.xlsx-Sheet1-Gene
Genes (336): ZBTB25 GRIN2B SSR1 TNRC6B VPS13B CEP290 USH2A CAMK4 PPP1R9A GABRA4 LNPK BDP1 TSHZ2 TRIP11 CBL VWC2 KCNN3 CENPF SYNE1 ANK3 CSRNP3 CEP43 CFLAR HELZ RYR2 MAPK1 WNK3 BIRC6 UBN2 EIF2AK2 VGLL3 KIAA1549L ARFGEF3 FAT4 GFPT1 BRCA2 FRK PEX26 CALHM5 A1CF SLC5A3 GOLGB1 HSPA4L DNAJC10 RIF1 APOB ZNF106 NEXMIF REL GPRIN3 UGGT1 DDI2 USP34 MED28 CNNM2 FMN1 KIAA1549 NFAT5 KALRN ENTPD1 MTO1 VCAN MDM4 ZBTB8B AGO1 MAP1B PTPN14 USP6NL PGR YIPF4 ATM ABCA13 PHC3 CCDC88A PHIP CDK6 BNC2 ANKRD12 ADGRV1 KMT2A SMG1 QTMAN MKI67 TMEM106B CAND1 TTBK2 VPS13D TRPM3 DNAH14 FAXC SLC1A2 ZNF292 EIF4E UNC80 EEA1 MDN1 KIAA1958 CLSTN2 ASXL3 SACK1F MBNL3 SV2B SLC16A10 MTCL3 PCLO ABI2 EYS DMXL2 CFAP44 ZNF37A PLEKHA3 CNKSR3 MTCL2 CLVS2 ASPM GOLGA4 SACS NIN DMD KNL1 FAT1 BPTF DBT BMPR2 HIPK2 PLCE1 DGKH HIF1AN TMEM154 RBM28 RANBP2 PTPRB AHNAK ZBTB37 CBX5 PPIP5K2 DNAH7 PANK3 APC ASH1L PCNX1 DDR2 FUT9 CEP78 ITGA1 FTO ZNF704 MYO6 SLC8A1 ALMS1 NSD3 CTNNA3 HMCN1 DNAH10 NOS1 PRR14L FZD3 PTCHD1 PGM2L1 HEBP2 CUX1 FREM2 ENAH CEP350 AKAP13 FAM227A DR1 HUWE1 DNAH11 TEX15 CENPE PIKFYVE LONRF2 LRP1B ASXL2 ONECUT2 WDR3 GUCY1A2 MKLN1 TRMT9B MACF1 NEGR1 SUGT1 BMPR1A HERC1 ANK2 DST MUC17 PPM1L GAN TNR INO80D RNF217 XKR4 SBNO1 TRPS1 CHD9 PALM2AKAP2 PKHD1L1 TAOK1 HERC2 LRP2 DNAH5 SOD2 HOOK3 RYR3 DGKI CACNA1E XRN1 PRLR RNF213 NCKAP1 MYCBP2 SETX RSF1 SFT2D2 TSPAN14 LPP ATRX USP9X CD109 PSD3 AFF2 MGA NEB SLFN5 TTC39B LRRC27 LRIG2 NHLRC2 MAP3K2 RAB3IP B3GALT5 PPP1R12B BRWD1 TNFAIP8 KCNB1 KCNMA1 INTU MINDY2 KCTD16 KSR2 TTC3 TENM1 PEAK1 TPR HYDIN MYO5A PTBP2 BRF1 SMAD2 PRKDC NF1 SLC7A11 SLFN13 PGAP1 LYST FAT3 VPS13C USF3 XIRP2 REV3L EPG5 TTN UTRN RORA ERBB4 POU2F1 CLMN NBEAL1 BLTP1 MMP16 CDC42BPA SYNE2 ABL2 TTL CSMD3 PLXDC2 PDK1 STARD9 MYO9A WDFY3 ABCA1 ZNF207 APOL6 PIK3C3 AGO3 ZFHX3 ITSN1 KCNJ6 PAG1 NIPBL ACVR2B ITPR2 N4BP2 RAB3B NUDT3 ADGRL3 GPATCH2L DNAH6 BOD1L1 KDM5A ZFHX4 VPS53 DNAH12 KMT2C MUC19 STX7 CUBN CPLANE1 DIAPH2 CMYA5 MUC16 LNPEP SCN9A SCAI ST8SIA3 FER DNAH8 BRWD3 DYNC2H1 UBR4 WNT2B PRUNE2 PHACTR2 NDUFS1 TMOD2 UBXN7 FSIP2 PKHD1 NABP1 AKAP9 PRTG RPAP2 NCOR1 VPS13A
